Paper: PMC10747086
Gene lists read by software from the paper's tables and supplementary files (Rummagene). Names were converted to human gene symbols, whatever the organism studied; row order is not kept.

Column: polymers-15-04630.nxml--Unnamed_0
Caption: for hASC classic surface markers such as CD90, CD73, CD105, CD140b, CD34, and CD45 (**Table 1**)  Immunophenotypic profile of cultured hASCs in TCPs and PURA showing the percentage of each surface marker after 10 days of cultivationAntibodiesCD90CD73CD105CD140bCD34CD45HLA-DRCD29CD49eCD44
Genes (7): THY1, ITGB1, PTPRC, CD44, NT5E, CD34, ITGA5
